Paper: PMC11811601
Source: Rummagene, which extracts columns of genes from supplementary tables. Genes are given as human symbols even where the study used another organism, and not in the table's order.

Column: mmr-31-04-13451.nxml-Table_I-Mouse_genes
Genes (5): GAPDH, IL13, IL4, IL5, IL6
